Source: Rummagene, which extracts columns of genes from supplementary tables. Genes are given as human symbols even where the study used another organism, and not in the table's order.

Genes (20): DCUN1D4 ANKRD46 CXCR4 TYROBP RRAS2 MAFB TMEM106B CXCL8 G0S2 CD83 IER3 C2orf42 BAG2 SGK1 TRPC1 PID1 RPRD1A PRDM1 CD14 FBLN5
Column: jciinsight-10-191274-s231.pdf-2-ntrez_ID

Genes (2318): H3C3 PSMD12 MGST2 EYA2 LY96 TXNL4A PECAM1 WASHC3 WIPI1 CHST11 VWF WDR3 OS9 MATR3 CCL16 TRIM8 PAFAH1B1 ITGA1 GCKR PRRG2 TP53 ACTN2 VNN1 CEBPD TNFSF9 EZR GNS ADPGK ESD DUSP1 JCHAIN ZDHHC18 STAT3 CRYZL1 RNF185 MRPL11 RIMS3 CAPG PPP2R2D HOXB2 SP140 RPS27A NCAPD2 BARD1 CTSB SYNE2 SERPINI2 FFAR2 ROR1 ACADL SOX4 C9orf40 CYP27A1 THEMIS2 NRP2 ANKLE2 MANBA TMEM38B DOK2 ENGASE INTS7 RAMP3 FAM76A PLA2G12A CXCL2 PRPF18 PNN IL1R1 EPPK1 REEP5 GPR68 SH2B3 FAIM BRD4 ACKR1 AP3M2 TRAF5 SCTR IL1R2 NAMPT BIN2 HPS6 ASAH1 NCR1 BBX BTG1 ASF1A FPGS SP140L MARK1 EPHA1 BTG2 PIGZ RNF125 DIP2C PARD6B RAB3IL1 IL23A PELO LIN37 ZC3H12A HMCES MMP12 CTNNAL1 SH2D2A RALBP1 SKIC8 PERP SIRPB1 MAK16 GSPT2 SEC23A MYD88 BCKDHB DHCR7 PCBP1 KLRF1 MAFF UTP14C F3 TRAPPC4 ERBIN ATP5PB TXNDC15 OAT ALDH3B1 PMVK TDP1 GNLY BEND5 PMEPA1 PABPC1 SLC16A1 MRPL35 LMCD1 MUC1 PIGP CBR1 MXD1 SVIL MAP2K4 ARMCX2 RWDD1 ACAT2 RNF13 EIF1AY CEBPB CTSC CTSH ABR CTR9 KCMF1 CCR1 SNTB1 PLVAP TEX10 CLEC7A MKNK1 RCN2 PIP5K1B KCTD9 IMPDH1 GRAMD2B CACNA2D1 RAB21 PMAIP1 CDH12 TTC13 PTGER4 APOO HOXA2 MIS12 MTA2 HAX1 ACTB SQSTM1 RLN2 VEZT MMP25 KRTAP1-1 SERPINI1 TACC1 FHL1 STK17A DEAF1 MPPED2 SH3BGR CDCP1 RAP1A PCOLCE MED15 COL1A1 MARCKS APOB PPP2CA MBOAT7 CD93 RAB5A TRAPPC2 CHST15 FBXL2 KIF23 TYW1 CCSER2 FMO4 EIF3K ADAMTS6 IRS2 LHFPL2 CD14 BICRA PLK3 PAK1 RAPGEF3 SLC19A1 CAMTA1 HPRT1 THAP7 TPPP3 FERMT2 MDH1 RITA1 PCYT1A MRPL13 CBX1 PAM ELP1 ADAM9 PFN2 GALNS PROCR PIK3R3 PON1 EGR3 CP PRKRA TREM1 F13A1 RADX ANKRD46 HK2 CCDC47 CTRB2 IL2RG ATP10A WDR43 CNN1 NUSAP1 CCR4 HSF2 RPN2 PHC1 MAP3K20 PXMP2 ATP6V1B2 EDEM2 YARS1 VDAC2 MRM1 CNOT9 EMP3 GNPDA1 NDUFB11 USP47 STMN3 THRB ATP6V1F TPR TAF10 SUMO3 IDS ABHD14A COA3 CTSK RPRD1A MSRA SUCLA2 IPO5 TLR1 BPTF LSM6 CCL2 DSC2 THOC7 USP16 KDM2A CEP170B SLC35D1 FSCN1 CRELD1 NPC2 ITPR2 FOSB PBX2 RINT1 SLC26A1 UTP11 COG5 TRMU ZBED8 LY75 ACOT9 TLE3 ALOX5 KRR1 HLF PLCL2 CLN5 GEMIN6 HLA-DPB1 DPY19L4 YAP1 ITGAV ENC1 PLIN3 YIPF6 KLHL25 PPT1 BCL6 TRPC6 FASTKD4 PICALM ABCG1 USP7 ANKHD1 PAPOLG MYCT1 ATP8A2 ADGRA3 B4GALT4 ABHD2 KIAA0232 FMNL1 TFF1 RPRM MTERF4 SLA NOP14 FXYD5 KDM4A HEXIM1 CDK2AP2 SNX10 PLEKHO2 SMC3 ABAT MACROH2A1 MARCKSL1 AKAP9 KDM5A LDLRAP1 RPP30 HMGCL NR4A2 ZNF419 EFS SSBP3 TMEM140 ZC3H14 LPXN DCAF6 HSP90B1 CLIC1 RPL30 ZFAND5 CD74 MYOF WNT1 TMEM51 MOCS2 HIGD1A TNFRSF12A GAS1 CCT6A CCR9 DBT CRK UBE2L6 TIAM1 RHOT1 H2AC25 PGRMC1 QKI G3BP2 PRDM1 SIT1 NAP1L4 CD163 IDH3A CHI3L1 ATRX TRIP11 KIF20A OXCT1 PLPBP POSTN PITPNB SERTAD3 MEAK7 EMC8 ACSL1 RXRG CAMLG SLC9A6 NCOR1 FH METTL5 RYK NCKAP1L ETFDH LSP1 MAP7D3 NFIL3 TUT4 SYNC YIPF3 ERGIC2 HOPX UBA3 MAN1A2 IL6R OSR2 PKD2 AHDC1 PYCARD CSPP1 BTK JUNB GIMAP4 HSPH1 IFITM2 ZNF613 CCL18 PDE4DIP PHYH MORC2 ACIN1 ARHGDIB FAM8A1 WWP2 LAMP1 RASA2 DNAAF11 RPS6KA2 HLA-DPA1 ARL4C PDK4 CFL1 NUPR1 ETS2 SPON2 FCGR2B NTF3 VAT1 IL1RAP GATA6 PLCL1 TMEM168 ADA KLHL9 RNASET2 BAG2 FCGBP ARL6IP5 RPS20 COX6B1 FAM184A TIMP1 TRPM8 ENOPH1 MAPRE1 RUNX3 IFI27 PTGS1 BUB1 LILRB1 SMARCA2 FZD1 RAB7A JPT1 ZC3H13 ROCK2 PLA2G4C IFNAR2 ABCD2 CREBZF IGFBP2 SLC38A7 BHMT2 MTREX PDZK1IP1 ISLR CHPT1 ARHGAP25 RAB20 ETV5 SCN1B MAN2B1 SH3GLB1 UCP2 NDUFS6 TATDN2 SMCHD1 CD52 RBM12 PPM1B BRCC3 CD36 UBE2D4 NBEA NOL8 EXOSC4 DSTYK NRG1 RTP4 MMP8 AMPD3 CSF3R F2RL1 PSMD6 ITGA2 TMEM106C LRRN3 ATG5 DCAF8 CEBPA HEATR1 MAP3K1 ARHGEF15 TLR8 CD37 TOPORS IL3RA MXRA7 STAB1 CLEC1A INPP5B ADAP2 PER1 HSPE1 ADM RPL27A PDE5A GMFG SPAG7 TBC1D22A TANC2 RENBP SRP72 ING2 ETHE1 TSPAN15 TBL3 PCDH17 ERN1 PPM1A HEBP2 MAL DAB2 TBXAS1 AHSP HADH IPO7 OSTF1 UBE2J1 SLC7A8 BNC2 ZNF143 IL17B NCSTN ATP6V0B RPL35A MED13L CENPF ZNF428 ZNF202 MNAT1 ZKSCAN5 ABCC10 COMMD9 BASP1 PSPH CEBPZ FGR ABCF2 TTLL5 PRPS2 NLRP1 NCDN PUS3 TUSC2 COL3A1 NCAM1 OGDH ITGAX GALR3 DBI IGF2BP2 LPAR1 PHF2 RAI2 AGO3 TCEA2 SAXO6 SAMD4A MYO1B LAPTM5 SNRPF LNPEP ELOVL4 MRPL15 PCDH7 ZBTB33 PLBD1 IER3 ITGB4 CEP135 SLC1A3 PRR5L EGR2 HSPA5 GCNT1 PTPRJ CLCN4 EIF3A HAUS6 DNAJA4 RASGRP1 PHGDH TYMS EIF3M ADD1 SNRPE OSBPL8 DDHD2 CDC40 RPL31 PTS IKZF5 TMSB10 UCHL3 CD47 HPCAL4 PREPL AKR1B1 ERH KIF13A EED FADD TAGLN3 SUPT16H TRMT13 MYO1F STEAP1 FLII HIKESHI DPY19L1 MED17 CKS1B SLC43A3 SSPN MRS2 PTAFR MYOM2 GSN RNGTT CR1 PRNP TMEM177 ABCA8 RRM1 POLR2H RPS6KA6 OAZ1 MFAP3L MS4A3 TRIM25 RALB CFLAR SELENOW SDR39U1 SON TSC22D3 PLXND1 FLVCR2 PSME2 SEC16A ZNF267 SEC14L1 SPP1 PODXL EPHB6 IL18RAP CSF2RA MKKS CLEC5A LASP1 TRAPPC14 FBXL15 ARL5A NDFIP1 WASF2 RRAGC PDZRN3 ECM1 PGD SYNRG UBL3 MFF ZNF91 AP4S1 MED21 PIN1 OR1A2 INPP5D DIAPH1 TOMM70 RIPK2 ZNF654 APBA2 TUBAL3 RRAS2 DYNLT3 CASC3 EGR1 AKAP13 EIF2B4 COL6A3 RAB11FIP1 DYSF INTS14 PDE4D MTMR1 SPI1 HSPB1 OTUD3 PKP2 TAF1A LCP1 CFAP68 ZNF671 GATAD1 MGA RIPPLY3 SYNE1 TMEM204 TWIST1 MRGBP ARL4A RNF11 FRY REEP1 RASSF4 TGOLN2 GPR50 BBS7 VCAM1 PGAP4 LILRB5 MECP2 MTMR14 ACTA2 TIMP3 SLC22A5 ANXA3 ITGB3BP CRTAC1 KANK3 ZFYVE21 ADSS2 RDH11 GIMAP6 H3C1 MMUT SMARCC2 ALOX5AP MRPS11 MRPL42 ZNF507 USP10 HNRNPK MMP9 ATP6V1A KLHL27 TLR7 RNPEP CXCL8 MRPS28 BHLHE40 UBE2D2 SYT11 SMARCA1 HP MS4A6A TOP2A FAM13B APBA3 BMP2K SLC5A3 SUMO1 BEGAIN XRCC2 GBP2 ANPEP SLC12A7 PSMD2 RUNX2 BMPR1A PIGF METTL13 HCCS ULK2 CYB5R4 GZMB LST1 IFNGR2 ICMT JAK1 EFHD2 DNAJA2 PLEK OSER1 SCARB1 STRN CTSA PPP1R1A PLA2G7 RNASEH2B AKTIP ACYP2 MTPAP PPP2R2B MRPS14 HMGB3 MRPL39 MANEA BBS4 CD160 CAPZA1 SYNCRIP RCAN2 MAP3K7 CPVL PCGF1 DSCC1 ITGB5 MYL6B LSM14A PLIN2 PPP1R10 MGAM HEXA RMND5A ZSCAN18 UBE2Z CDKL5 ADD3 NDUFB1 C3AR1 SYF2 MAPKAPK3 WDR1 JADE2 OIP5 ARHGEF2 ADNP2 THAP1 TSPYL1 CASS4 CAND2 HSPA6 LACTB2 GSK3A SERPINE2 AGXT BZW1 CASP1 PTGER2 ARRB2 RAP2B VAMP8 DCTN6 DNM1L UBP1 GPI AREG GOLIM4 KIAA0040 ZCCHC10 SPTAN1 GTF2H1 NPDC1 NSG1 GOT1 TRPM6 RGS1 SNAP91 LEPROTL1 GPR183 SLC48A1 PPP3CA PTPN2 EIF3J ZC3H4 CDIP1 H1-5 RIDA FGL2 CYTH1 FBXL18 IL1B PHC2 NIPSNAP1 CLDND1 GPD1L AP3D1 MAPK8IP1 DES KCNMA1 NDUFB5 PABPC3 SKI DDX3Y TMOD1 IFI30 C2CD3 SLC22A3 ZNF549 MYBL1 POGLUT2 FOXO3 RAX MLEC NAP1L2 ACP6 FCAR GRK2 MSL3 LIMA1 AMD1 SNRPA1 NOTCH1 DOK3 TNFSF8 SLAMF8 CRIM1 ID3 MAN2B2 LIN7A TM6SF1 SLC6A6 DUSP10 RAD54B VEGFA APOL6 SGCE ASRGL1 SLC28A3 SDS SIRT4 ARFGAP3 TRIM23 CDC37L1 PELI2 CD8B HACD2 EFNA5 RAB5IF CD209 CEP55 GOLGA8A SEC63 PNMA8A SEL1L3 HLA-B PTK2 PRF1 EVC SLC15A3 PALLD RAB4A VEZF1 ALDH3A2 ST6GAL1 CCR7 ZNF175 ARPC5 AP2S1 SNX27 LDLRAD4 NFS1 RGS19 WDHD1 ELF1 MGAT4A FOXN3 PDGFC SLC39A6 STK17B IKBKE APOE PYGL TST ENY2 TRIB1 ID1 CYTH4 PTGS2 PXN CSTF2 MTHFD2L ITGAM HHAT COX5B COPS5 CEP162 GK PIAS1 C1orf35 ENTREP1 ERO1A MEGF6 UQCRB SGCB TGFBRAP1 PRKCD AFAP1 LTB SLC11A1 DNAJC15 CST5 CD226 ASB4 CD4 BCL7B COLEC12 ATP6V0E2 CLIP4 CXADR PCLAF KLC2 CDH5 LTF RARA BCAP29 DNAJC3 PTPN11 MRPL17 BTN3A1 G6PC3 TMEM43 MAP9 SERPINB2 KIAA0319L GZMK GSK3B CHORDC1 TMEM14A USP11 NIPBL REL AHCTF1 CSF1 NFU1 RPS4Y1 SAC3D1 NFAT5 LILRA3 RAB8A SLC3A1 PDE2A ITPR1 GOLGA5 ANKRD55 IL13RA1 LGALS9 ASXL2 RNASE1 SLC6A7 COQ3 ATP1A2 GM2A FYCO1 CAPN7 NAP1L3 MKNK2 DIS3 MARCO BID HLA-DRB4 TNNT1 SMURF1 GNL1 CD180 NPL LDHB ETV3 IMPA2 PPP1CB TOR1AIP1 WHRN SRPX ITGAL ATP6V0C TALDO1 ARHGEF6 HLA-DMA PAWR PHF10 RAC2 CXCL1 CALHM2 NCK2 F11R PLCB2 SF3A3 TUBG1 CTSS CEP170 TNFRSF9 ARL1 JARID2 BCL2A1 SYK SAFB2 CXCL6 TYMP BOLA1 ACAT1 SLC67A1 FBXW2 MS4A1 CYP2R1 ASAP1 TLR2 COL21A1 CALCOCO1 LPP LHB RNF111 MAP1B HLA-DMB HPF1 UNC119B GNRH1 DUSP5 PAQR3 CD53 OSBPL3 EIF5A2 CCL5 FBLN5 CD59 VNN2 INSR GRN YTHDF1 NDUFAB1 SIGLEC1 VAV3 TAS2R4 ARHGAP15 ZNF79 TFG ATP5F1D BPI TRIAP1 COQ9 MTSS1 TNFRSF1B EDNRB IFNGR1 MCF2 POP1 TYROBP STK39 KALRN FPR1 ZNF212 SDC2 REXO2 NCK1 TIMP2 DCLRE1A ACTR3B FASLG CCL20 STK10 PMP2 TCN2 RPL34 HABP4 JRKL OCA2 SAT1 ZNF576 ILRUN CDC73 PSTPIP1 ATP2A2 SELPLG PLEKHA2 TMEM35A PCID2 ITGB1 ACTR6 SGK1 RNF44 ZNF780B IFIT2 MELK PEX19 FPR3 SDHAF3 ZBED1 RASGRP3 FBXO22 RPS28 MGRN1 HERPUD1 HSD17B11 AHCYL1 FAM32A FCGRT HOXA5 XYLT1 RPS9 NIPSNAP2 ABCD3 UBE4B DAPK2 EXTL2 NOCT PDCD5 ZNF426 BANF1 TPI1 NTNG1 RASSF7 STARD8 POLG SCIN COPS8 ARID5B COPS4 KCNA5 SBSPON MCM6 RRAS ZNF10 ENOX2 FOS OSBPL11 MAP2K1 SEMA6A CFI LY86 TBC1D10B USP53 CD300A SERGEF ANAPC2 S100A9 IGFBP4 PLSCR1 APOBEC3G RBBP4 POLR3K RAI1 RAB33A FTL GTF2B MRPS18C PID1 PSME3 FASTKD2 BATF3 HBEGF GOLPH3L RHOB DENND4C NACC2 SERPINF1 VCAN ZNF264 LAX1 TRIM2 CEBPG FBXO5 SMAP1 SRGN NCBP2 PFKM MAP7 LSM5 DAPK1 H3C8 HNRNPL GPSM3 NUAK1 DYNLL1 TBCE ARR3 SMTN EPB41L5 DGUOK PPIF SF3B1 CDKN3 DOCK2 PAPOLA NECAP2 GALNT7 RNF5 MTO1 YLPM1 ZNF516 MYH9 IPO13 LMO7 SCO2 ACTL6A NXT2 MYO5A PTPN6 RIGI CHD7 OGFOD1 TUBD1 ZNF444 ZNF593 LTBP4 IL17RA MTF2 KPNA1 PPP4C MORC4 TLE1 GGA1 UVRAG CNDP2 GPR18 POLI RABL3 KCNAB1 TAF5L EPB41L3 PELI1 TAF5 SSX2IP BAMBI AVPI1 FYB1 AKR1A1 CARMIL1 TMBIM6 BST1 NUP155 TMX4 FHOD1 CYRIA ZNF281 INPP5A TMEM106B SEPHS1 DCTN3 KDM5D TMEM176B CENPA TNS3 L1CAM FEM1B PDK3 C10orf95 CYP4F2 MMS19 ZSCAN32 ZNF480 GPX1 ABL1 DPEP2 LCMT2 SOCS3 TPSD1 PLD3 CCDC28B SNAPC3 SCAMP4 PRR13 TTLL7 CHD1 UGCG NOD1 PRMT7 FKBP3 KCTD5 KIFBP ETV6 HMOX1 GIMAP5 RPA3 ZNF107 FAM50B TERF2IP CAMSAP1 MGAT1 BTC FBP1 KLF10 KDM6A STAMBP DDIT3 ZNF614 CCRL2 TOB1 PEX12 NRIP3 TMOD2 CYB5B TRIM3 CNIH4 NCF2 MAP2K3 GPN3 RPLP0 IRF8 PRDX2 ZNF180 IGF2R ZNF365 CISH TTC33 LGMN ARHGAP5 CLEC16A SLCO3A1 TP53BP2 EIF2S1 GZMH SLC38A12 BCAT1 STX17 UST PALMD UBE2C RBBP9 CST3 DCLRE1B PJA2 RLIG1 MTAP IPO9 TPP1 S100P CD55 LPAR6 PLCG2 EXOSC2 EPM2A NUDT4 ALPL NABP2 TG CD68 NLRP3 RTL8A FBRS ADRA2A TMEM160 SLC29A1 ARPC3 NUP50 DSTN PIK3R5 RAD51C MTERF1 CKB GIT2 FABP5 TMEM156 RNF38 IL2RB COL19A1 GAB2 EIF4ENIF1 FTH1 DDX18 JUN HDAC2 CXCL3 ZNF394 DNASE1L3 RALA MAGEF1 GADD45GIP1 APBB2 CDC5L GABRD H2AZ2 AKIRIN2 ELP6 STAM2 GIN1 CHIT1 THAP9 SORBS3 ROBO4 ATXN3 ABCA1 POMZP3 NDUFAF4 DSC1 MED6 SASH3 PDZRN4 DNM3 PTX3 UBE2D3 NCBP1 TACR1 SENP6 SIRPA OGFRL1 DIDO1 TFDP2 NME7 RLBP1 SACM1L OSM WEE1 SDHC LARP4 NEDD9 PFDN4 DNPH1 PACSIN3 CUL2 FZD2 ZNF14 JAK2 RNF141 TLR5 LLPH PLCB4 TP53I3 TMSB15A PDE4B DUSP4 SEMA5A VSIG4 H2BC9 MGAT2 ARAP3 GMIP OLA1 CTSL GNB5 SEMG1 HOXC5 ABCF3 MED7 AKAP11 C5AR1 KATNA1 MFAP1 H2AC8 ATP6V1G1 ULBP1 TREM2 RBM42 PGAP1 HEMK2 ZNF331 CX3CR1 CTSD PBOV1 OR1A1 NDUFC1 FAM20B H1-2 TLR3 MAFB IL10RA YPEL5 SLC3A2 CETN3 CTPS1 CD69 TSPAN14 TNFRSF17 HLTF VCL NFYB APBB1IP NDUFA8 GLS RFK EGFL6 SLC30A6 C2orf68 TMEM87A ITGB2 RBP4 BCL3 PRDM9 CUEDC1 NFKBIE DSP MTM1 NKG7 HAPSTR1 MPP1 L1TD1 CA5B CTF1 HACD3 MASP1 UTP20 CAMK1D RXRA CLEC11A SSBP2 TREX1 ERI3 DPEP1 PHLPP2 AHR PIK3R1 SMIM8 SBF1 MAP3K11 PPIC ZFP36 SLC6A8 ISG20 EP300 ANKS1B IL18BP CSK PPAT BLTP3B PPME1 LRRC14 CCNB1IP1 RRAGB PRPF40A PLTP SMARCC1 FCN1 SCPEP1 YIF1A GRAP2 FBXO31 DENND5A NTAN1 FGF13 NT5C2 ZNF669 PTGES3 MYL12A SPG21 ETAA1 DNAJC24 C1R HCFC2 LRRC47 STIMATE PSMA3 PDIA5 CLIC4 SCYL3 RPS6KA1 ADGRF5 ADIPOR1 PILRA IER2 FCER1G NKRF CHML USO1 YIPF4 PRKAG2 RNF19B BATF FOSL2 AOAH LAIR1 PIK3CB WASF3 ZFC3H1 PCBD1 RAD50 B4GALT1 MCTP1 DARS2 RPL36 SS18 CA12 IPPK PLAUR STAP1 ELANE SIRPG SLC16A6 LIG3 NCF4 IRAK3 ANKH GADD45B TCEAL2 ILK SKP1 AFF3 CISD1 TNFAIP2 HEXB KCTD12 CHMP1B COQ10B ACP5 EPHX2 C1QA PACRG SEC22A RPL39 MLPH FAM174C PCYOX1 FKBPL GYG1 LSM3 CRCP LTA4H ZNF227 C1QB GSTA4 SAV1 BBLN CD48 IFI16 KIF1B LCOR LRRC40 SLAMF1 CAMKK2 GMNN USP32 FAM193A URB2 PARP12 TGFBI LILRB2 SPOP LUM ZMAT5 MTMR2 RRM2 CD86 ACADVL DNAJB5 SET ISOC1 PDZD7 RAD1 WBP4 BACE2 FANCF CRP KLF4 KCNK7 MAP1A RACGAP1 TCF20 TMEM50A NOP10 AKAP10 GRB2 HLA-C C2 GTF2A2 CEMIP ENPP4 PARVB SSB ARHGEF10 USP21 ATP2B1 ELL ACLY ACTR2 GMEB2 ZBTB16 CARD10 HCLS1 TGFBR2 DCUN1D4 DGLUCY CPA3 CXCR4 MAF YAF2 KLF7 RHOG LCAT DLGAP5 LPCAT1 HPGDS AHNAK REST ITCH TMEM176A TRAF3IP2 EVI2A AIM2 IGSF6 CDH18 ZBTB43 ODC1 DPM3 UTP6 CRIPT ACTR3 GRWD1 SLC30A1 NDUFA5 ARPC1B PPP4R3B ZFP30 PSMC1 CREG1 ZEB1 TNFRSF10C STK38L GPLD1 NGRN LRRC32 SORD HSD17B10 SDCBP NXF1 ADAM8 RPS2 PVALB NUDT11 GARRE1 CREB5 ZFAND3 PRDX4 TFPT RRP8 MYEF2 NCOA1 RANBP9 DDX5 PIGV NCKAP1 EEF1E1 HSP90AA1 LATS1 ZNF140 SAR1B MS4A4A TRIM13 TOP1 PSME1 TNFRSF21 C19orf53 GMEB1 HCK RBM4B IL7R CDC25B ZNF24 AQP9 UBFD1 SOCS7 TAX1BP1 PLAU SNRPG EXOSC5 APPL1 CSRNP2 SORT1 TRIM27 ARG1 EIF4E TNFSF14 ADAM28 RNF115 CYTIP PTGDR RALGAPA1 KLF5 MKRN1 PRR14 RPS6KA5 PACS1 SMARCA5 DPH2 MFGE8 PTGDS MCOLN1 UBE3A TACC3 PSIP1 EMILIN2 SF3B2 PPID CCNI ZNF197 CCNB2 RBMS1 ANK2 ELAC1 SNAI1 ZNF706 GASK1B CEP63 AGMAT NIPSNAP3B DDX3X CBY1 HK3 DDX1 PDZD8 EPM2AIP1 RNASE6 G0S2 IRAK1 ACVR1B ADGRE2 CD63 ADGRG1 ZFP36L2 DENND2D SLC25A4 NFE2L1 JAK3 ZMAT3 MACROH2A2 EIF4G3 ZHX2 CLOCK DRD5 CGREF1 GABARAPL1 CSTB PTPRE TMEM187 P2RX4 MLYCD ICAM1 MRPS2 DACT1 H3-3B CNIH1 LYST ZNF253 WAS SRRM2 HLA-DRA AURKA SAMSN1 RGS17 RARS1 ADH5 MSX1 HIPK3 C1S CXCR6 SPINK2 ZZZ3 HDC ZDHHC7 GHITM PPP1R12A MEF2D BMPR1B HMGN2 BOK MBD1 XK RAB11FIP2 ART4 CXCL13 RAB30 SH3BP2 NDEL1 HBB ZNF287 CORO7 RRP1 ARHGEF7 FBXO28 CUTC LSM12 RGS5 UFD1 APOL1 SCFD1 OLR1 MKI67 SETD2 LYN ARPP19 SEC61G FLT3LG DRC9 TBC1D2 CD84 RIPOR1 EIF4A1 ZMYND11 PLCE1 NEO1 HMGN1 SGF29 EXOG IFITM1 TGDS CAPN6 EAF2 C1GALT1C1 SRR GALNT6 ABHD6 C1orf216 APOBEC3F PHLDA2 ZNF442 NUDT9 PPP1R15A RIC8B BET1 ACP3 HLA-E RNF14 CARD9 B2M RPL39L NAV2 MKRN2 IQGAP2 CLSTN2 ZKSCAN4 LIMS1 FBXL7 DNAJB4 AIF1 WNT6 LGALS3 GLUL SLCO2B1 CD27 GNA15 DENND3 PJA1 UBE2K FBXO34 CACTIN CYBB PAPSS2 ASCL1 ENG RAB23 NFKBIA MDK EPHB4 FZD3 MT1F S100A11 RLN1 EFR3A KL POMC IFT25 CCT2 BNIP3L METTL8 ADORA3 ZNHIT2 SLC7A7 RAD54L2 TBC1D5 FBXO21 MYCBP2 SF3B5 PRUNE2 RASIP1 MAPK8IP3 CTSZ NINJ1 RGS2 GRK3 MAML1 SH2D1A RBBP7 DCXR PTBP2 RHOQ CCL7 MEIS1 PPARG CRNN PDHA1 KYNU MYO7A TPM3 ZNF248 MAN1A1 CSTF3 FLOT1 CKS2 NDUFB4 TDG SLC39A2 ZBTB24 CD3D P2RY13 PTPN21 ST14 TGFBR3 NAGA NOP16 ZNF239 ANXA11 CHKA VAV1 P2RX7 LILRA2 CLCC1 BDH2 ZNF146 NDUFA1 HAUS3 PTRH2 LILRB3 PRND WDR5B WDR41 ACSS3 HSDL2 CSTF2T CTCF GOLGA3 SDHB GEMIN8 LDAH COX11 ETF1 MTOR PRPF4 PSAP TLR6 REN SLC9D1 DUSP2 CSF1R FABP3 CRYAB AGL ACSL3 PRKAR1A ARMCX1 TMEM185B CDK4 TOM1L1 WAC STIL CYP1B1 KLHL35 CCL19 EDA ZNF84 MAP3K8 CPE CLIP1 BUB1B ADAMDEC1 EFNA1 NPHS1 GLRX ZBTB14 GATAD2A PLA2G2A EVI2B ZNF407 EREG MYO9B GPR65 PCBP2 GAREM1 TNFAIP3 MAP2 PIGC TAF7 NEU1 KMO WDCP PIK3CA NECTIN3 SEC62 KLHL11 THY1 MRPL52 ASPM PLXNC1 DEXI TPM1 EDN1 LCP2 COA4 ACACA NAGK RASSF8 EMC9 SUSD6 SYNJ2BP ARID3A ABTB2 CTNNA1 CBX4 CNTN1 HIF1A CUL3 ALKBH1 COL4A5 THBD TECPR2 MAGEH1 DDIT4 COPS2 MSR1 CAB39L TSPAN2 C2orf42 SNX11 APOC1 SLAMF7 SERPINA1 LAT2 NAPG EIF1AX GRINA TRAPPC6A MNDA CYB5R2 CAAP1 ME2 RPS27L KCNAB2 H4C3 TRIM48 CD83 SLC39A1 ZNF862 TRPC1 YIF1B RBM47 SYNM DLG3 POLR1E HIRA CLPX PDE3A TIMM10B TNRC6B ZC3H7A BBS10 TIE1 S1PR4 CYP7B1 TBK1 ACR GPATCH4 CDK8 ACOX1 RPE THAP10 LIPA PTPRC NDUFS8 CCR6 APOC2 PARP4 CORO1A MYLK TRDMT1 CRNKL1 ABCC8 XAB2 ARL8B MSH3 SRRM1 CSF2RB CCL23 NCOR2 ZNF232 ARRB1 CCR5 CYBA TTC17 CRTAM CGRRF1 SACS SRP14 HLA-F SNX29 ADO MAPK13 MRPL2 RETREG1 EIF5B TMEM50B DMXL2 COX6C CTBP2 ESF1
Column: jciinsight-10-191274-s232.xlsx-Sheet1-Name

Paper: PMC12643516
